Gene lists read by software from the paper's tables and supplementary files (Rummagene). Names were converted to human gene symbols, whatever the organism studied; row order is not kept.

Genes (30): AGBL1, BMP1, CCRL2, COLEC11, CRYBG3, DSC2, FAM180A, FIBIN, FOXO6, GREB1, IDO1, ITGA5, KTN1, LMCD1, METTL21C, MMP2, MYLK3, MYLK4, PLCB1, PRSS8, RRAD, SCN4B, SLC7A1, SLX4IP, SMPDL3A, SRGAP3, STC2, TNNT2, TST, ZSCAN2
Column: 12864_2025_Article_11857.nxml-Table_3-Unnamed_1

Paper: PMC12278664
